Gene lists read by software from the paper's tables and supplementary files (Rummagene). Names were converted to human gene symbols, whatever the organism studied; row order is not kept.

Genes (1830): AAK1, ABCB1, ABCB11, ABCB7, ABLIM1, ABLIM2, ABLIM3, ABRA, ABT1, ACBD6, ACCS, ACHE, ACKR3, ACOD1, ACOT11, ACOT12, ACTB, ACTN1, ACTR3, ACTRT3, ACYP2, ADAMTS10, ADAMTS19, ADAMTS9, ADAP2, ADAT1, ADAT2, ADGB, ADGRE1, ADGRE5, ADGRG5, ADGRG6, ADGRV1, ADH4, ADIG, ADORA2B, ADRA1B, ADSL, ADSS2, AFF1, AFF3, AGAP1, AGBL3, AGFG1, AHDC1, AHI1, AIP, AK2, AKAP7, AKIP1, AKNA, AKT3, ALAD, ALDH1L1, ALDH3A2, ALK, ALKAL2, ALKBH8, ALOX12, ALOX15, ALYREF, AMIGO2, AMOTL1, AMPH, ANGPT1, ANK3, ANKH, ANKMY1, ANKRD1, ANKRD10, ANKRD13A, ANKRD33B, ANKRD44, ANKRD55, ANKS1B, ANO4, ANO6, ANOS1, AP1S2, AP2B1, AP3B2, APC, APC2, APCDD1, APP, ARAP3, ARF4, ARF6, ARFGAP3, ARG1, ARGLU1, ARHGAP15, ARHGAP18, ARHGAP24, ARHGAP29, ARHGAP32, ARHGEF1, ARHGEF37, ARID1B, ARL15, ARL2, ARL4A, ARL4D, ARL6IP6, ARMC1, ARMC12, ARMC9, ARMCX2, ARPC1A, ARSB, ASB1, ASB9, ASCC3, ASL, ASPH, ASRGL1, ATE1, ATF3, ATG10, ATOSA, ATP10A, ATP10B, ATP10D, ATP11B, ATP1A1, ATP2A2, ATP2B1, ATP2C1, ATP2C2, ATP5F1C, ATP5PD, ATP5PO, ATP6V0A1, ATP8B1, ATPSCKMT, ATR, ATRN, ATXN1, ATXN10, ATXN2, ATXN7L1, AZGP1, AZIN1, B3GALNT1, B3GLCT, B3GNT7, B3GNT8, B3GNT9, B4GALNT4, B4GALT1, B4GALT5, BABAM2, BACH2, BAD, BAIAP2L1, BAK1, BANK1, BARHL2, BBS2, BBX, BCAS1, BCAS2, BCAS3, BCDIN3D, BCL10, BCL2, BCL2L1, BCL6, BCL9L, BCOR, BET1, BEX3, BFAR, BHLHE40, BID, BLTP2, BLVRA, BLVRB, BMP1, BMP2K, BMPER, BNIP1, BNIP3, BOD1, BOD1L1, BOK, BPNT1, BPNT2, BRD2, BRD8, BTBD9, BTG1, BTN2A2, BUB3, BUD13, C1GALT1, C1GALT1C1, C1QA, C2CD3, CA4, CA5A, CA5B, CABLES1, CACNA1E, CALD1, CAMK1D, CAMK1G, CAMKK2, CAPN10, CASD1, CAST, CASTOR2, CASZ1, CBLB, CC2D2A, CCBE1, CCDC107, CCDC12, CCDC124, CCDC141, CCDC146, CCDC33, CCDC50, CCDC51, CCDC66, CCDC7, CCDC82, CCDC83, CCDC88B, CCM2, CCN6, CCND2, CCNF, CCNJ, CCNL1, CCNL2, CCNT2, CCNYL1, CCR9, CCZ1, CD200, CD300LG, CD3G, CD46, CD47, CD55, CD58, CD6, CD63, CD82, CD83, CDADC1, CDC25B, CDC7, CDC73, CDH13, CDH2, CDH6, CDK13, CDK2AP2, CDK5R2, CDKAL1, CDKL1, CDKN2C, CDO1, CDYL2, CEBPA, CEBPB, CELF1, CELF2, CENPH, CENPW, CEP104, CEP41, CEP43, CEP85L, CFAP100, CFAP43, CFAP52, CFAP92, CFL2, CFLAR, CHCHD5, CHD1, CHD1L, CHD2, CHD3, CHD4, CHD6, CHIA, CHIC1, CHKB, CHRM3, CHRNA9, CHST1, CHST15, CHST8, CHSY3, CIAO1, CIAO2B, CIDEC, CIITA, CIMAP2, CISH, CIT, CKAP2, CLCN4, CLCN7, CLEC14A, CLEC16A, CLGN, CLINT1, CLMN, CLRN3, CLTA, CLXN, CMC1, CMC2, CMKLR1, CNBD2, CNIH3, CNN3, CNOT10, CNOT11, CNOT4, CNTN5, CNTNAP2, COCH, COG6, COL11A1, COL19A1, COL2A1, COL4A2, COL5A2, COMMD1, COMMD4, COMMD7, COMMD9, COPS4, COQ2, CORO1B, CORO2A, COX10, CPEB2, CPEB4, CPLX2, CPNE3, CPQ, CPVL, CR1, CRACD, CRADD, CREG1, CRISP3, CRPPA, CRYBA4, CSKMT, CSMD3, CSNK1G3, CSNK2A1, CST3, CTBP2, CTSC, CUL4B, CUX1, CWC27, CX3CR1, CXCL13, CXCR5, CYB5B, CYBRD1, CYP1A2, CYSLTR2, CYTH3, CYYR1, DAAM2, DACH1, DAP, DAP3, DAPK1, DAPL1, DCAF1, DCC, DCLRE1A, DCSTAMP, DCUN1D4, DDI2, DDR1, DDX19A, DDX19B, DDX39B, DDX50, DEFB1, DEGS1, DENND2A, DERL1, DEXI, DGKH, DGKQ, DHRS1, DHRS7B, DHRS9, DHX29, DHX37, DIAPH2, DICER1, DIP2C, DIRAS3, DIS3L, DIS3L2, DISP1, DLEU7, DLG1, DLG2, DLGAP4, DMC1, DMD, DMTF1, DNAAF1, DNAAF2, DNAAF5, DNAH2, DNAH3, DNAH9, DNAJC15, DNAJC24, DNAJC3, DNM3, DOC2B, DOCK4, DOK6, DPH5, DPH6, DPP4, DPYD, DRC3, DTL, DTNBP1, DTWD2, DUSP1, DUSP12, DUSP22, DUSP23, DUSP29, DUSP5, DUSP6, DYNC2H1, DYNLRB1, E2F2, E2F8, EBF1, EBF3, ECI2, EDN3, EEA1, EED, EEFSEC, EGLN3, EHD1, EIF2AK1, EIF5B, EIPR1, ELF4, ELF5, ELK4, ELMO1, EMC2, EMC7, EMILIN1, EMSY, ENDOU, ENPP4, ENPP6, ENTPD3, EOGT, EPAS1, EPC1, EPHA5, EPHB6, EPS8L1, ERAL1, ERAP2, ERBIN, ERI3, ERMAP, ESRRB, ESYT1, ETF1, ETS1, ETS2, ETV7, EXOSC4, EYA2, EZH1, EZR, F2RL2, F5, FABP3, FABP5, FABP6, FADS2, FADS3, FAH, FAHD1, FAM110B, FAM120A, FAM133B, FAM161A, FAM181B, FAM199X, FAM204A, FAM217B, FAM3C, FAM78A, FANCC, FANK1, FARP1, FAT3, FAT4, FBXL17, FBXL7, FBXO33, FBXO45, FBXW11, FBXW4, FBXW7, FBXW8, FCRL4, FEM1A, FER, FGD3, FGD4, FH, FHDC1, FIS1, FITM1, FMNL1, FMNL2, FNBP1, FNDC1, FNDC3A, FNTA, FOLR1, FOXD2, FOXK1, FOXK2, FOXL1, FOXN3, FOXO1, FOXO3, FOXP4, FRAT1, FREM2, FRK, FRMD4B, FRMD8, FRMPD4, FRYL, FSCN1, FSD2, FSTL4, FTMT, FUBP3, FXYD2, FYB1, FZD8, GAB1, GAB2, GABBR2, GALNT9, GALNTL6, GAPDHS, GAS1, GAS6, GASK1B, GATA2, GBE1, GBF1, GBGT1, GCFC2, GDAP1L1, GDAP2, GDF15, GDNF, GEM, GEMIN8, GFPT1, GFPT2, GGCT, GGT5, GHR, GIMAP1, GIMAP4, GIMAP6, GK2, GLCCI1, GLI3, GLI4, GLRB, GLRX5, GLUL, GMDS, GMEB2, GMPR, GMPS, GNA14, GNAI1, GNGT1, GNPDA1, GOLGA2, GOT1, GPAM, GPC3, GPC5, GPC6, GPD1, GPD1L, GPHN, GPI, GPM6B, GPR101, GPR107, GPR157, GPR158, GPR173, GPR31, GPR33, GPR85, GRAMD4, GRB14, GREB1L, GRHL2, GRID2, GRID2IP, GRK3, GRM5, GRM7, GRPEL1, GSAP, GSE1, GSPT1, GSS, GTF2I, GTF3C1, GUCA2B, GULP1, GYS1, GZMB, HAAO, HAGH, HAS1, HBB, HDAC6, HDGFL1, HDGFL3, HEATR5A, HEATR6, HECW2, HELZ, HERC3, HERPUD2, HES1, HEY2, HIKESHI, HIPK2, HIVEP2, HLCS, HMCN1, HMGA2, HMGB1, HMGB2, HNF1B, HNRNPA3, HNRNPF, HNRNPH3, HNRNPLL, HOXA2, HOXB3, HOXB6, HP, HPSE, HS2ST1, HS3ST1, HS3ST2, HS3ST3B1, HS3ST5, HS6ST1, HS6ST3, HSD11B1, HSD17B12, HSD17B4, HSPA1L, HSPA4L, HSPA6, HTR2A, HYCC1, HYLS1, IBSP, ID2, ID3, IDH3B, IDUA, IER5L, IFI30, IFT22, IGF1, IGF2R, IGSF3, IKZF4, IL10, IL10RA, IL12A, IL15RA, IL17B, IL27, IL6ST, IL7, IL7R, IL9R, ING2, INMT, INO80D, INPP4B, INPP5D, INSIG1, IPCEF1, IQCH, IQCM, IRAK1, IRF2, IRF2BPL, IRS2, ITGAD, ITGAL, ITGAM, ITGB1, ITIH5, JADE2, JADE3, JMY, KALRN, KATNAL1, KBTBD2, KBTBD3, KCNA3, KCNAB1, KCNAB2, KCNAB3, KCND2, KCND3, KCNE3, KCNF1, KCNIP1, KCNIP4, KCNJ12, KCNK3, KCNMA1, KCNQ1, KCNQ4, KCNRG, KCTD12, KCTD15, KDM6A, KDR, KEAP1, KHDRBS1, KIAA0040, KIAA0825, KIAA1217, KIF13B, KIF23, KIF3C, KIFC3, KIN, KLF17, KLF3, KLF6, KLHDC1, KLHDC2, KLHDC4, KLHL14, KLHL2, KLHL22, KMT2C, KMT2E, KMT5B, KPNA1, KPNA4, L3MBTL2, L3MBTL3, LAG3, LAMA2, LAMB1, LAMB3, LANCL1, LARP4B, LASP1, LBX1, LDB2, LDHD, LDLRAD3, LECT2, LEF1, LEMD1, LGALS1, LGALS9, LGI2, LHFPL6, LHPP, LIMCH1, LIMS2, LINGO2, LIPC, LIPT1, LLGL1, LMAN1, LMAN2L, LMF1, LMNB1, LMO4, LMOD1, LNPK, LONRF1, LONRF3, LOXL1, LPAR1, LPCAT1, LPP, LRCH1, LRIG2, LRP2, LRP5, LRR1, LRRC43, LRRC51, LRRC8C, LRRC8D, LRRN1, LSAMP, LSM14B, LSM3, LURAP1L, LY6G5C, LY6K, LY86, LY96, LYST, MAB21L3, MACF1, MACO1, MACROH2A1, MAGI2, MAGI3, MAML2, MAMLD1, MAN1A1, MAN2A1, MAP1B, MAP2K4, MAP2K6, MAP3K13, MAP3K14, MAP3K2, MAP3K20, MAP4K4, MAP7, MAPK10, MAPK13, MARF1, MASP1, MAST3, MATR3, MBD5, MBLAC2, MCCC1, MCF2L2, MCM3, MCM9, MCU, MDM4, MECOM, MED26, MED27, MEF2C, MEF2D, MEGF10, MEGF6, MEIS1, MEOX1, MEOX2, MEST, METTL17, METTL8, MFHAS1, MFN1, MGAM2, MGAT2, MGAT3, MGLL, MGMT, MIA2, MIB1, MINDY2, MINPP1, MIPOL1, MKI67, MKLN1, MLLT6, MLXIP, MMADHC, MMP13, MMS22L, MMUT, MOGAT2, MORN3, MOSPD1, MPHOSPH6, MPL, MRM2, MRPL39, MRPS15, MRPS28, MRPS30, MRPS6, MRPS9, MRTFB, MSI2, MSRA, MTR, MTSS1, MTX3, MUSK, MYBPC1, MYC, MYCBP2, MYCT1, MYH10, MYL1, MYL6B, MYLK, MYO18A, MYO1D, MYO1G, MYOCD, MYOM3, MYRFL, MYRIP, MYZAP, N4BP1, NAA11, NAA15, NAA30, NABP1, NAIF1, NALF1, NAMPT, NANP, NAPG, NAPSA, NAV3, NBEA, NCALD, NCAPD2, NCK1, NCOA7, NDFIP1, NDUFAF4, NDUFB3, NDUFB8, NDUFS6, NDUFV1, NDUFV3, NECAP1, NEDD9, NEFH, NEIL1, NEIL3, NEK2, NEMF, NENF, NET1, NEURL1B, NF1, NFAM1, NFASC, NFATC1, NFATC2IP, NFKBIA, NFYC, NGRN, NHLRC2, NID1, NIN, NIPSNAP1, NIPSNAP2, NKAIN2, NKAIN3, NKX2-5, NME6, NMNAT3, NMUR1, NNT, NOP58, NOTCH2, NOTCH4, NOVA1, NPAS3, NPAS4, NPFFR2, NPM1, NPR3, NPSR1, NQO2, NR2F1, NR6A1, NRCAM, NRF1, NRG1, NRG3, NRP1, NSD2, NSMCE4A, NSRP1, NSUN2, NT5DC2, NT5E, NT5M, NTM, NTN1, NUDT7, NUF2, NUGGC, NUP42, NUP50, NUPR2, NUS1, NVL, NWD2, NXN, NXPE2, OASL, ODF2L, OGFOD3, OGFRL1, OPCML, OPRD1, ORC1, ORC4, OSBP, OSBPL10, OSBPL1A, OSBPL3, OSM, OSMR, OSR1, OTUD6B, OTULINL, OXGR1, OXT, P2RX1, P2RX4, P2RY1, P2RY6, P4HA2, PABPC4L, PACRG, PACS1, PACSIN2, PAGE2B, PALMD, PAMR1, PAN3, PAPOLG, PARD3, PARM1, PARN, PARP4, PARP8, PARP9, PARVA, PARVB, PARVG, PATE3, PATZ1, PAWR, PBRM1, PCDH10, PCDH15, PCDH9, PCF11, PCMTD1, PCSK1, PCYT1B, PDCL3, PDE1A, PDE2A, PDE3B, PDE4B, PDE4D, PDE5A, PDE6D, PDE7B, PDE9A, PDIA5, PDPR, PDS5B, PDZK1IP1, PDZRN4, PEBP4, PECAM1, PEDS1, PELO, PEMT, PEX7, PGRMC2, PHACTR4, PHC2, PHF12, PHF19, PHF2, PICK1, PID1, PIGL, PIK3AP1, PIK3R2, PIK3R5, PISD, PITRM1, PIWIL4, PJA2, PKLR, PLA2G7, PLAA, PLAG1, PLB1, PLEK2, PLEKHA2, PLEKHA8, PLOD2, PLPP7, PLS3, PLXNA4, PLXNB1, PMM2, PNKD, PNPLA3, PNPLA4, PNPLA8, PNPO, POC1B, POLE2, POMGNT2, POU6F2, PPIC, PPM1K, PPM1L, PPP2R3A, PPP2R5A, PPP3CB, PPP4R1, PPP4R3A, PPWD1, PRAM1, PRC1, PRDM7, PRDX1, PRELP, PREP, PREX1, PRF1, PRICKLE1, PRICKLE2, PRKAG2, PRKAR2B, PRKCA, PRKCE, PRKCQ, PRKG1, PRKN, PRL, PRMT5, PROC, PROKR1, PROSER1, PROSER2, PRP4K, PRPF3, PRPF38B, PRR14, PRR5L, PRRX1, PRSS22, PRSS54, PRTFDC1, PRXL2A, PSD2, PSEN2, PSMA1, PSMA3, PSMA5, PSMD14, PSMF1, PSMG3, PSPH, PSTK, PTAFR, PTBP1, PTCH1, PTER, PTGER4, PTGES3L, PTGR1, PTK2, PTMA, PTMS, PTPN1, PTPN12, PTPN4, PTPRC, PTPRE, PTPRG, PTPRT, PUM2, PUS10, PWP2, PWWP2B, PXMP4, PXYLP1, PYGO1, QDPR, QKI, QSER1, QTGAL, QTMAN, RAB11FIP5, RAB15, RAB18, RAB26, RAB30, RAB3GAP1, RAB4A, RAB5B, RAB7A, RABEP1, RABGAP1L, RAD1, RAD51B, RAD54L2, RAF1, RALGPS2, RAMP3, RANBP17, RAP1GAP2, RAP2A, RAP2B, RAPGEF5, RARRES1, RASGEF1B, RASGRP1, RASIP1, RBBP8, RBFOX1, RBKS, RBL1, RBM46, RBMS1, RBMS3, RBSN, RC3H1, RCAN1, RCBTB2, RCOR3, RDX, REEP1, REEP3, RELB, RELL1, RELN, RETSAT, REXO2, RFFL, RFT1, RFXAP, RGMB, RGR, RGS16, RGS21, RGS6, RGS8, RGS9, RHOBTB1, RHOH, RIMS1, RIMS3, RIN2, RIOX1, RIPK2, RIPOR2, RNASEH2B, RNF130, RNF146, RNF169, RNF187, RNF216, RNF220, RNF223, RNF225, RNF32, RNF4, RNGTT, RNLS, RNPS1, ROPN1, RPF1, RPIA, RPL21, RPL22L1, RPL26, RPL36AL, RPL39, RPN1, RPS20, RPS24, RPS29, RPS9, RRN3, RRS1, RSBN1, RSBN1L, RTL1, RTP4, RUNX1, RUNX1T1, RWDD3, RXFP2, RXRG, S1PR1, SACK1A, SACS, SAFB2, SAMD1, SAMD5, SAMD8, SAMSN1, SANBR, SARS2, SASH1, SATB1, SAYSD1, SCAF8, SCGB1A1, SCGB1C1, SCMH1, SCML1, SCML4, SCOC, SCRN3, SCYL1, SDC2, SDCBP2, SEC14L1, SEC16B, SEC22A, SEC23B, SEC24A, SEC61G, SECTM1, SEM1, SEMA5A, SEPHS1, SEPSECS, SERAC1, SERGEF, SERPINE1, SERPINH1, SERTAD2, SESN1, SESN3, SET, SETBP1, SETD2, SF3A3, SF3B1, SFRP1, SGCD, SGIP1, SH2B1, SH3BGRL, SH3BP5L, SH3GL1, SH3PXD2B, SH3TC2, SHC3, SHOC2, SHROOM1, SHROOM2, SHROOM3, SIAH2, SIK1, SIMC1, SIPA1L3, SIRPA, SIRT4, SIT1, SIX5, SKAP2, SLC12A1, SLC13A4, SLC14A1, SLC16A10, SLC16A11, SLC16A14, SLC22A23, SLC22A3, SLC22A4, SLC22A5, SLC24A3, SLC24A5, SLC25A24, SLC25A25, SLC25A28, SLC25A36, SLC25A39, SLC25A42, SLC25A47, SLC26A7, SLC27A6, SLC2A11, SLC30A10, SLC30A7, SLC35A3, SLC35B4, SLC36A1, SLC38A1, SLC38A10, SLC38A4, SLC38A9, SLC39A10, SLC3A2, SLC40A1, SLC46A3, SLC4A1, SLC4A4, SLC4A7, SLC4A9, SLC6A4, SLC7A11, SLC9A7, SLC9D1, SLCO3A1, SLF1, SLIT2, SLU7, SLX4, SLX4IP, SMAD1, SMARCA4, SMC1A, SMG6, SMG9, SMIM15, SMIM2, SMNDC1, SMPD4, SMTNL1, SMURF1, SMYD2, SMYD3, SND1, SNN, SNRNP200, SNRPB2, SNRPF, SNTB1, SNX17, SNX9, SOCS2, SORT1, SOX4, SP140, SP2, SP3, SPACA7, SPAG1, SPAG16, SPATA13, SPATA22, SPATA3, SPECC1, SPG7, SPIDR, SPIN3, SPINT2, SPIRE2, SPNS3, SPOCK1, SPOCK3, SPRY2, SRBD1, SRCIN1, SRGN, SRPK2, SRRM3, SRRM4, SRSF1, SSBP2, SSBP3, SSBP4, ST3GAL1, ST3GAL3, ST3GAL5, ST6GAL1, ST6GALNAC2, ST8SIA4, STARD3NL, STARD4, STEAP1, STEAP2, STEAP3, STEAP4, STK10, STK17B, STK40, STMN2, STMND1, STON2, STOX1, STPG2, STT3A, STX11, STX16, STX4, STX7, STXBP6, SUCO, SUGCT, SUMO2, SUN1, SUZ12, SWAP70, SYCE1, SYCP2, SYN2, SYNDIG1, SYNE1, SYNE3, SYNJ2BP, SYPL1, SYT1, SYT14, SYT16, SZRD1, SZT2, TAB2, TACC1, TACR3, TADA1, TAF12, TAF1B, TAF1D, TAGAP, TANC2, TARBP1, TAS1R1, TAS2R40, TBC1D1, TBC1D21, TBC1D22A, TBC1D4, TBC1D5, TBKBP1, TBL1X, TBL1XR1, TBXAS1, TDRD3, TECTB, TENM3, TENT5C, TEX13C, TEX14, TEX2, TEX35, TEX44, TFB1M, TFRC, TGFA, TGFBR3L, TGIF2, TGM2, TGM6, THAP9, THOC1, THSD7A, THY1, TIAL1, TIGD3, TINAGL1, TIPRL, TKFC, TLCD3B, TLK1, TLX1, TM9SF3, TMC8, TMCC3, TMEFF1, TMEM106A, TMEM126A, TMEM14A, TMEM150C, TMEM168, TMEM17, TMEM215, TMEM229B, TMEM245, TMEM267, TMEM270, TMEM41B, TMEM42, TMEM65, TMEM74, TMEM9, TMPO, TMPPE, TMPRSS9, TMSB10, TMSB4X, TMTC2, TNFAIP3, TNFRSF17, TNFSF11, TNIK, TNIP3, TNNC2, TOB1, TOB2, TOMM7, TOP1, TOP3A, TOPBP1, TOPORS, TOR3A, TOX, TP53I3, TPBG, TPM4, TPX2, TRABD2B, TRAF3IP2, TRAF5, TRAIP, TRAP1, TRAPPC9, TRIB3, TRIM11, TRIM13, TRIM15, TRIM24, TRIM25, TRIM35, TRIM36, TRIM4, TRIM44, TRIP13, TRMT10A, TRNAU1AP, TRPC4, TRPC6, TRPC7, TRPM5, TRRAP, TRUB1, TSC1, TSC22D1, TSEN15, TSHR, TSPAN14, TSPAN2, TSPAN5, TSPYL2, TSR1, TSTD1, TTC14, TTC23L, TTC28, TTC5, TTC7B, TTN, TUT4, TUT7, TWIST2, TXN, TXNDC5, TXNIP, UBALD1, UBB, UBC, UBE2E2, UBE2E3, UBE2K, UBE2Q2, UBE2V1, UBL5, UBQLN1, UBR4, UCHL5, UEVLD, UGCG, ULK4, UMAD1, UMODL1, UNC5A, UNC80, UNC93B1, UPK1B, USH2A, USP28, USP34, USP4, USP46, USP6NL, USP9X, USPL1, UTP20, UTP25, VAC14, VANGL1, VAPB, VASH1, VAV2, VEGFA, VEGFC, VGLL4, VMA21, VOPP1, VPS18, VPS26C, VPS37A, VSIG4, WASF2, WASL, WDFY2, WDR5, WDR83OS, WDTC1, WEE1, WEE2, WFDC3, WIPF1, WIPF3, WIPI1, WNT11, WNT5A, WNT9B, WT1, WWOX, XKR6, XPR1, XYLT1, YAP1, YIPF5, YJU2B, ZBP1, ZBTB10, ZBTB16, ZBTB20, ZBTB32, ZBTB33, ZBTB37, ZBTB44, ZC3H10, ZC3H12D, ZC3H7B, ZC3HAV1L, ZCCHC13, ZCCHC24, ZCCHC7, ZDHHC14, ZDHHC3, ZEB1, ZFHX3, ZFP14, ZFP36L1, ZFP36L2, ZFP62, ZFP90, ZFR, ZFYVE27, ZFYVE28, ZGRF1, ZHX2, ZKSCAN2, ZMYND11, ZMYND8, ZNF112, ZNF12, ZNF135, ZNF143, ZNF169, ZNF180, ZNF251, ZNF280D, ZNF283, ZNF300, ZNF438, ZNF451, ZNF503, ZNF514, ZNF529, ZNF536, ZNF608, ZNF623, ZNF658, ZNF667, ZNF689, ZNF7, ZNF703, ZNF706, ZNF768, ZNF777, ZNF792, ZNF8, ZNFX1, ZP2, ZRANB2, ZSCAN16, ZSWIM4, ZSWIM6, ZSWIM7, ZYX
Column: Table_2.XLSX-28d_Vs_1d-partnerRNA_gene
Caption: according to their number of days (Figure 3B). Day 1 and days 14 and **2**  Click here for additional data file

Genes (1895): AAK1, ABCB1, ABCB11, ABCB7, ABLIM1, ABLIM2, ABLIM3, ABRA, ABT1, ACBD6, ACCS, ACHE, ACKR3, ACOD1, ACOT11, ACOT12, ACSS3, ACTB, ACTN1, ACTR3, ACTRT3, ACYP2, ADAMTS10, ADAMTS19, ADAMTS9, ADAP2, ADAT1, ADAT2, ADGB, ADGRE1, ADGRE5, ADGRG5, ADGRG6, ADGRV1, ADH4, ADIG, ADORA2B, ADRA1B, ADSL, ADSS2, AFDN, AFF1, AFF3, AGAP1, AGBL3, AGFG1, AHDC1, AHI1, AIP, AK2, AKAP7, AKIP1, AKNA, AKT3, ALAD, ALDH1L1, ALDH3A2, ALK, ALKAL2, ALKBH8, ALOX12, ALOX15, ALYREF, AMIGO2, AMOTL1, AMOTL2, AMPH, ANGPT1, ANK3, ANKH, ANKMY1, ANKRD1, ANKRD10, ANKRD13A, ANKRD33B, ANKRD44, ANKRD55, ANKS1B, ANO4, ANO6, ANOS1, AP1S2, AP2B1, AP3B2, APC, APC2, APCDD1, APP, ARAP3, ARF4, ARF6, ARFGAP3, ARG1, ARGLU1, ARHGAP15, ARHGAP18, ARHGAP24, ARHGAP29, ARHGAP32, ARHGEF1, ARHGEF37, ARID1B, ARL15, ARL2, ARL4A, ARL4D, ARL6IP6, ARMC1, ARMC12, ARMC3, ARMC9, ARMCX2, ARPC1A, ARSB, ASB1, ASB9, ASCC3, ASL, ASPH, ASRGL1, ATE1, ATF3, ATG10, ATOSA, ATP10A, ATP10B, ATP10D, ATP11B, ATP1A1, ATP2A2, ATP2B1, ATP2C1, ATP2C2, ATP5F1C, ATP5PD, ATP5PO, ATP6V0A1, ATP8B1, ATPSCKMT, ATR, ATRN, ATXN1, ATXN10, ATXN2, ATXN7L1, AZGP1, AZIN1, B3GALNT1, B3GLCT, B3GNT7, B3GNT8, B3GNT9, B4GALNT4, B4GALT1, B4GALT5, BABAM2, BACH2, BAD, BAIAP2L1, BAK1, BANK1, BARHL2, BBS2, BBX, BCAS1, BCAS2, BCAS3, BCDIN3D, BCL10, BCL2, BCL2L1, BCL6, BCL9L, BCOR, BET1, BEX3, BFAR, BHLHE22, BHLHE40, BID, BLTP2, BLVRA, BLVRB, BMP1, BMP2K, BMPER, BNIP1, BNIP3, BOD1, BOD1L1, BOK, BPNT1, BPNT2, BRD2, BRD8, BTBD9, BTG1, BTN2A2, BUB3, BUD13, C1GALT1, C1GALT1C1, C1QA, C2CD3, CA4, CA5A, CA5B, CABLES1, CACNA1E, CALD1, CAMK1D, CAMK1G, CAMKK2, CAMSAP2, CAP1, CAPN10, CARMIL3, CASD1, CAST, CASTOR2, CASZ1, CBLB, CC2D2A, CCBE1, CCDC107, CCDC12, CCDC124, CCDC141, CCDC146, CCDC33, CCDC50, CCDC51, CCDC66, CCDC7, CCDC82, CCDC83, CCDC88B, CCM2, CCN6, CCND2, CCNF, CCNJ, CCNL1, CCNL2, CCNT2, CCNYL1, CCR9, CCZ1, CD200, CD300LG, CD3G, CD46, CD47, CD55, CD58, CD6, CD63, CD82, CD83, CDADC1, CDC25B, CDC7, CDC73, CDH13, CDH2, CDH6, CDK13, CDK2AP2, CDK5R2, CDKAL1, CDKL1, CDKN2C, CDO1, CDYL2, CEBPA, CEBPB, CELF1, CELF2, CENPH, CENPW, CEP104, CEP41, CEP43, CEP85L, CFAP100, CFAP43, CFAP52, CFAP92, CFL2, CFLAR, CHCHD5, CHD1, CHD1L, CHD2, CHD3, CHD4, CHD6, CHIA, CHIC1, CHKB, CHRM2, CHRM3, CHRNA9, CHST1, CHST15, CHST8, CHSY3, CIAO1, CIAO2B, CIDEC, CIITA, CIMAP2, CISH, CIT, CKAP2, CLCN4, CLCN7, CLEC14A, CLEC16A, CLGN, CLINT1, CLK3, CLMN, CLRN3, CLTA, CLXN, CMC1, CMC2, CMIP, CMKLR1, CNBD2, CNIH3, CNN3, CNOT10, CNOT11, CNOT4, CNTN5, CNTNAP2, COCH, COG6, COL11A1, COL19A1, COL2A1, COL4A2, COL5A2, COMMD1, COMMD4, COMMD7, COMMD9, COPRS, COPS4, COQ2, CORO1B, CORO2A, COX10, CPEB2, CPEB4, CPLX2, CPNE3, CPQ, CPVL, CR1, CRACD, CRADD, CREG1, CRISP3, CRPPA, CRYBA4, CSKMT, CSMD3, CSNK1G3, CSNK2A1, CST3, CTBP2, CTSC, CTTNBP2NL, CUL3, CUL4B, CUX1, CWC27, CX3CR1, CXCL13, CXCR5, CXXC5, CYB5B, CYBRD1, CYP1A2, CYSLTR2, CYTH3, CYYR1, DAAM2, DACH1, DAP, DAP3, DAPK1, DAPL1, DCAF1, DCC, DCLRE1A, DCSTAMP, DCUN1D4, DDI2, DDR1, DDX19A, DDX19B, DDX39B, DDX50, DEFB1, DEGS1, DENND2A, DERL1, DEXI, DGKH, DGKQ, DHODH, DHRS1, DHRS7B, DHRS9, DHX29, DHX37, DIAPH2, DICER1, DIP2C, DIRAS3, DIS3L, DIS3L2, DISP1, DLEU7, DLG1, DLG2, DLGAP4, DMC1, DMD, DMTF1, DNAAF1, DNAAF2, DNAAF5, DNAH2, DNAH3, DNAH9, DNAJC15, DNAJC24, DNAJC3, DNM3, DOC2B, DOCK4, DOK6, DPH5, DPH6, DPP4, DPY19L3, DPYD, DRC3, DTL, DTNBP1, DTWD2, DUSP1, DUSP12, DUSP22, DUSP23, DUSP29, DUSP5, DUSP6, DYNC2H1, DYNLRB1, E2F2, E2F8, EBF1, EBF3, ECI2, EDN3, EEA1, EED, EEFSEC, EEPD1, EGLN3, EHD1, EIF2AK1, EIF5B, EIPR1, ELF4, ELF5, ELK4, ELMO1, EMC2, EMC7, EMILIN1, EMSY, ENDOU, ENPP4, ENPP6, ENTPD3, EOGT, EPAS1, EPC1, EPHA5, EPHB6, EPS8L1, ERAL1, ERAP2, ERBIN, ERI3, ERMAP, ESRRB, ESYT1, ETF1, ETS1, ETS2, ETV7, EXOSC4, EYA2, EZH1, EZR, F2RL2, F5, FABP3, FABP5, FABP6, FADS2, FADS3, FAH, FAHD1, FAM110B, FAM120A, FAM133B, FAM161A, FAM181B, FAM199X, FAM204A, FAM217B, FAM3C, FAM78A, FANCC, FANK1, FARP1, FAT3, FAT4, FBXL17, FBXL7, FBXO33, FBXO45, FBXW11, FBXW4, FBXW7, FBXW8, FCRL4, FEM1A, FER, FGD3, FGD4, FH, FHDC1, FIS1, FITM1, FLNC, FMNL1, FMNL2, FNBP1, FNDC1, FNDC3A, FNTA, FOLR1, FOXD2, FOXK1, FOXK2, FOXL1, FOXN3, FOXO1, FOXO3, FOXP4, FRAT1, FREM2, FRK, FRMD4B, FRMD8, FRMPD4, FRYL, FSCN1, FSD2, FSTL4, FTMT, FUBP3, FXYD2, FYB1, FZD8, GAB1, GAB2, GABBR2, GALNT9, GALNTL6, GAPDHS, GAS1, GAS6, GASK1B, GATA2, GBE1, GBF1, GBGT1, GCFC2, GDAP1L1, GDAP2, GDF15, GDNF, GEM, GEMIN8, GFPT1, GFPT2, GGCT, GGT5, GHR, GIMAP1, GIMAP4, GIMAP6, GIMAP8, GK2, GLCCI1, GLI3, GLI4, GLRB, GLRX5, GLUL, GMDS, GMEB2, GMPR, GMPS, GNA14, GNAI1, GNGT1, GNPDA1, GOLGA2, GOT1, GPAM, GPC3, GPC5, GPC6, GPD1, GPD1L, GPHN, GPI, GPM6B, GPR101, GPR107, GPR157, GPR158, GPR173, GPR31, GPR33, GPR65, GPR85, GRAMD4, GRB14, GREB1L, GRHL2, GRID2, GRID2IP, GRK3, GRM5, GRM7, GRPEL1, GSAP, GSE1, GSPT1, GSS, GTF2I, GTF2IRD1, GTF3C1, GUCA2B, GULP1, GYS1, GZMB, HAAO, HAGH, HAS1, HBB, HDAC6, HDGFL1, HDGFL3, HEATR5A, HEATR6, HECW2, HELZ, HERC3, HERPUD2, HES1, HEY2, HIKESHI, HIPK2, HIVEP2, HLCS, HMCN1, HMGA2, HMGB1, HMGB2, HNF1B, HNRNPA3, HNRNPF, HNRNPH3, HNRNPLL, HOXA2, HOXA3, HOXB3, HOXB6, HP, HPSE, HS2ST1, HS3ST1, HS3ST2, HS3ST3B1, HS3ST5, HS6ST1, HS6ST3, HSD11B1, HSD17B12, HSD17B4, HSPA1L, HSPA4L, HSPA6, HSPA9, HTR2A, HYCC1, HYLS1, IBSP, ID2, ID3, IDH3B, IDUA, IER5L, IFI30, IFT22, IGF1, IGF2R, IGSF3, IKZF4, IL10, IL10RA, IL12A, IL15RA, IL17B, IL27, IL6ST, IL7, IL7R, IL9R, ING2, INMT, INO80D, INPP4B, INPP5D, INSIG1, IPCEF1, IQCH, IQCM, IRAK1, IRF2, IRF2BPL, IRS2, ITGA4, ITGAD, ITGAL, ITGAM, ITGB1, ITIH5, JADE2, JADE3, JMY, KALRN, KATNAL1, KBTBD2, KBTBD3, KCNA3, KCNAB1, KCNAB2, KCNAB3, KCND2, KCND3, KCNE3, KCNF1, KCNIP1, KCNIP4, KCNJ12, KCNK3, KCNMA1, KCNQ1, KCNQ4, KCNRG, KCTD1, KCTD12, KCTD15, KDM5A, KDM6A, KDR, KEAP1, KHDRBS1, KIAA0040, KIAA0825, KIAA1217, KIAA2012, KIF13B, KIF23, KIF3C, KIFC3, KIN, KLF17, KLF3, KLF6, KLHDC1, KLHDC2, KLHDC4, KLHL14, KLHL2, KLHL22, KMT2C, KMT2E, KMT5B, KPNA1, KPNA4, KYNU, L3MBTL2, L3MBTL3, LAG3, LAMA2, LAMB1, LAMB3, LANCL1, LARP4B, LASP1, LBX1, LDAH, LDB2, LDHD, LDLRAD3, LECT2, LEF1, LEKR1, LEMD1, LGALS1, LGALS9, LGI2, LHFPL6, LHPP, LIMCH1, LIMS2, LINGO2, LIPC, LIPT1, LLGL1, LMAN1, LMAN2L, LMF1, LMNB1, LMO4, LMOD1, LNPK, LONRF1, LONRF3, LOXL1, LPAR1, LPCAT1, LPIN1, LPP, LRCH1, LRIG2, LRP2, LRP5, LRR1, LRRC43, LRRC4C, LRRC51, LRRC8C, LRRC8D, LRRN1, LSAMP, LSM14B, LSM3, LURAP1L, LY6G5C, LY6K, LY86, LY96, LYST, MAB21L3, MACF1, MACO1, MACROH2A1, MAEA, MAGI2, MAGI3, MAML2, MAMLD1, MAN1A1, MAN2A1, MAP1B, MAP2K4, MAP2K6, MAP3K13, MAP3K14, MAP3K2, MAP3K20, MAP4K4, MAP7, MAPK10, MAPK13, MAPT, MARF1, MASP1, MAST3, MATR3, MBD5, MBLAC2, MCCC1, MCF2L2, MCM3, MCM9, MCU, MDFIC, MDM4, MECOM, MED26, MED27, MEF2C, MEF2D, MEGF10, MEGF6, MEIS1, MEOX1, MEOX2, MEST, METTL17, METTL8, MFHAS1, MFN1, MGAM2, MGAT2, MGAT3, MGLL, MGMT, MIA2, MIB1, MINDY2, MINDY3, MINPP1, MIPOL1, MKI67, MKLN1, MLLT6, MLXIP, MMADHC, MMP13, MMS22L, MMUT, MOGAT2, MORN3, MOSPD1, MPHOSPH6, MPL, MRM2, MRPL39, MRPS15, MRPS28, MRPS30, MRPS6, MRPS9, MRTFB, MSI2, MSRA, MTCL1, MTR, MTSS1, MTX3, MUSK, MYBL1, MYBPC1, MYC, MYCBP2, MYCT1, MYH10, MYL1, MYL6B, MYLK, MYO18A, MYO1D, MYO1G, MYOCD, MYOM3, MYRFL, MYRIP, MYZAP, N4BP1, NAA11, NAA15, NAA30, NABP1, NAIF1, NALF1, NAMPT, NANP, NAPG, NAPSA, NAV3, NBEA, NCALD, NCAPD2, NCK1, NCOA7, NDFIP1, NDUFAF4, NDUFB3, NDUFB8, NDUFS6, NDUFV1, NDUFV3, NECAP1, NEDD9, NEFH, NEIL1, NEIL3, NEK2, NEMF, NENF, NET1, NEURL1B, NF1, NFAM1, NFASC, NFATC1, NFATC2IP, NFKBIA, NFYC, NGRN, NHLRC2, NID1, NIN, NIPSNAP1, NIPSNAP2, NKAIN2, NKAIN3, NKX2-5, NLRC3, NLRC5, NME6, NMNAT3, NMUR1, NNT, NOP58, NOTCH2, NOTCH4, NOVA1, NPAS3, NPAS4, NPFFR2, NPM1, NPR3, NPSR1, NQO2, NR0B1, NR2F1, NR6A1, NRCAM, NRF1, NRG1, NRG3, NRP1, NSD2, NSMCE4A, NSRP1, NSUN2, NT5DC2, NT5E, NT5M, NTM, NTN1, NUDT7, NUF2, NUGGC, NUP42, NUP50, NUPR2, NUS1, NVL, NWD2, NXN, NXPE2, OASL, ODF2L, OGFOD3, OGFRL1, OPCML, OPRD1, ORC1, ORC4, OSBP, OSBPL10, OSBPL1A, OSBPL3, OSM, OSMR, OSR1, OTUD6B, OTULINL, OXGR1, OXT, P2RX1, P2RX4, P2RY1, P2RY6, P4HA2, PABPC4L, PACRG, PACS1, PACSIN2, PAGE2B, PALMD, PAMR1, PAN3, PAPOLG, PARD3, PARM1, PARN, PARP4, PARP8, PARP9, PARVA, PARVB, PARVG, PATE3, PATZ1, PAWR, PBRM1, PCDH10, PCDH15, PCDH9, PCF11, PCMTD1, PCSK1, PCYT1B, PDCL3, PDE1A, PDE2A, PDE3B, PDE4B, PDE4D, PDE5A, PDE6D, PDE7B, PDE9A, PDHB, PDIA5, PDPR, PDS5B, PDZK1IP1, PDZRN4, PEBP4, PECAM1, PEDS1, PELO, PEMT, PEX7, PFKP, PGGT1B, PGRMC2, PHACTR4, PHC2, PHF12, PHF19, PHF2, PICK1, PID1, PIGL, PIK3AP1, PIK3R2, PIK3R5, PIM1, PISD, PITRM1, PIWIL4, PJA2, PKLR, PLA2G7, PLAA, PLAG1, PLB1, PLEK2, PLEKHA2, PLEKHA8, PLET1, PLOD2, PLPP7, PLS3, PLXNA4, PLXNB1, PMM2, PNKD, PNPLA3, PNPLA4, PNPLA8, PNPO, POC1B, POLE2, POMGNT2, POU6F2, PPIC, PPM1K, PPM1L, PPM1N, PPP2R3A, PPP2R5A, PPP3CB, PPP4R1, PPP4R3A, PPWD1, PRAM1, PRC1, PRDM7, PRDX1, PRELP, PREP, PREX1, PRF1, PRICKLE1, PRICKLE2, PRKAG2, PRKAR2B, PRKCA, PRKCE, PRKCQ, PRKG1, PRKN, PRL, PRMT5, PROC, PROKR1, PROSER1, PROSER2, PRP4K, PRPF3, PRPF38B, PRR14, PRR5L, PRRX1, PRSS22, PRSS54, PRTFDC1, PRXL2A, PSD2, PSEN2, PSMA1, PSMA3, PSMA5, PSMD14, PSMF1, PSMG3, PSPH, PSTK, PTAFR, PTBP1, PTCH1, PTER, PTGER4, PTGES3L, PTGR1, PTK2, PTMA, PTMS, PTPN1, PTPN12, PTPN4, PTPRC, PTPRE, PTPRG, PTPRT, PUM2, PUS10, PWP2, PWWP2B, PXMP4, PXYLP1, PYGO1, QDPR, QKI, QSER1, QTGAL, QTMAN, RAB11FIP5, RAB15, RAB18, RAB26, RAB30, RAB3GAP1, RAB4A, RAB5B, RAB7A, RABEP1, RABGAP1L, RAD1, RAD51B, RAD54L2, RAF1, RALGPS2, RAMP3, RANBP17, RAP1GAP2, RAP2A, RAP2B, RAPGEF5, RARRES1, RASGEF1B, RASGRP1, RASIP1, RBBP8, RBFOX1, RBKS, RBL1, RBM17, RBM46, RBMS1, RBMS3, RBPMS, RBSN, RC3H1, RCAN1, RCBTB2, RCOR3, RDX, REEP1, REEP3, RELB, RELL1, RELN, RETSAT, REXO2, RFFL, RFT1, RFXAP, RGMB, RGR, RGS16, RGS21, RGS6, RGS8, RGS9, RHBG, RHOBTB1, RHOH, RIMS1, RIMS3, RIN2, RIOK1, RIOX1, RIPK2, RIPOR2, RNASEH2B, RNF130, RNF146, RNF150, RNF169, RNF187, RNF216, RNF220, RNF223, RNF225, RNF32, RNF4, RNF44, RNFT1, RNGTT, RNLS, RNPS1, ROPN1, RPF1, RPIA, RPL21, RPL22L1, RPL26, RPL36AL, RPL39, RPN1, RPS20, RPS24, RPS29, RPS9, RRN3, RRS1, RSBN1, RSBN1L, RTL1, RTP4, RUNX1, RUNX1T1, RWDD3, RXFP2, RXRG, S1PR1, SACK1A, SACS, SAFB2, SAMD1, SAMD5, SAMD8, SAMSN1, SANBR, SARS2, SASH1, SATB1, SAYSD1, SCAF8, SCGB1A1, SCGB1C1, SCMH1, SCML1, SCML4, SCOC, SCRN3, SCYL1, SDC2, SDCBP2, SEC14L1, SEC16B, SEC22A, SEC23B, SEC24A, SEC61G, SECTM1, SEM1, SEMA5A, SEPHS1, SEPSECS, SERAC1, SERGEF, SERPINE1, SERPINH1, SERTAD2, SESN1, SESN3, SET, SETBP1, SETD2, SF3A3, SF3B1, SFRP1, SGCD, SGIP1, SH2B1, SH3BGRL, SH3BP5L, SH3GL1, SH3PXD2B, SH3TC2, SHC3, SHOC2, SHROOM1, SHROOM2, SHROOM3, SIAH2, SIK1, SIMC1, SIPA1L3, SIRPA, SIRT4, SIT1, SIX5, SKAP2, SLC12A1, SLC12A2, SLC13A4, SLC14A1, SLC16A10, SLC16A11, SLC16A14, SLC22A23, SLC22A3, SLC22A4, SLC22A5, SLC24A3, SLC24A5, SLC25A24, SLC25A25, SLC25A28, SLC25A36, SLC25A39, SLC25A42, SLC25A47, SLC26A7, SLC27A6, SLC2A11, SLC30A10, SLC30A7, SLC35A3, SLC35B4, SLC36A1, SLC38A1, SLC38A10, SLC38A4, SLC38A9, SLC39A10, SLC3A2, SLC40A1, SLC46A3, SLC4A1, SLC4A4, SLC4A7, SLC4A9, SLC6A4, SLC7A11, SLC9A7, SLC9D1, SLCO3A1, SLF1, SLIT2, SLU7, SLX4, SLX4IP, SMAD1, SMARCA4, SMC1A, SMG6, SMG9, SMIM15, SMIM2, SMNDC1, SMPD4, SMTNL1, SMURF1, SMYD2, SMYD3, SND1, SNN, SNRNP200, SNRPB2, SNRPF, SNTB1, SNX17, SNX9, SOCS2, SORT1, SOX4, SP140, SP2, SP3, SPACA7, SPAG1, SPAG16, SPATA13, SPATA22, SPATA3, SPECC1, SPEF2, SPG7, SPIDR, SPIN3, SPINT2, SPIRE2, SPNS3, SPOCK1, SPOCK3, SPRY2, SRBD1, SRCIN1, SRGN, SRPK2, SRRM3, SRRM4, SRSF1, SRSF6, SSBP2, SSBP3, SSBP4, ST3GAL1, ST3GAL3, ST3GAL5, ST6GAL1, ST6GALNAC2, ST8SIA4, STARD3NL, STARD4, STEAP1, STEAP2, STEAP3, STEAP4, STK10, STK17B, STK40, STMN2, STMND1, STON2, STOX1, STPG2, STT3A, STX11, STX16, STX4, STX7, STXBP6, SUCO, SUGCT, SUMO2, SUN1, SUZ12, SWAP70, SYCE1, SYCP2, SYN2, SYNDIG1, SYNE1, SYNE3, SYNJ2BP, SYPL1, SYT1, SYT14, SYT16, SZRD1, SZT2, TAB2, TACC1, TACR3, TADA1, TAF12, TAF1B, TAF1D, TAGAP, TANC2, TARBP1, TAS1R1, TAS2R40, TBC1D1, TBC1D21, TBC1D22A, TBC1D4, TBC1D5, TBKBP1, TBL1X, TBL1XR1, TBXAS1, TDRD3, TECTB, TENM3, TENT5C, TEX13C, TEX14, TEX2, TEX35, TEX44, TFB1M, TFRC, TGFA, TGFBR3L, TGIF2, TGM2, TGM6, THAP9, THOC1, THSD7A, THY1, TIAL1, TIGD3, TIMM29, TINAGL1, TIPRL, TKFC, TLCD3B, TLK1, TLX1, TM9SF3, TMC8, TMCC3, TMEFF1, TMEM106A, TMEM126A, TMEM14A, TMEM150C, TMEM168, TMEM17, TMEM215, TMEM225B, TMEM229B, TMEM245, TMEM267, TMEM270, TMEM41B, TMEM42, TMEM65, TMEM74, TMEM9, TMPO, TMPPE, TMPRSS9, TMSB10, TMSB4X, TMTC2, TNFAIP3, TNFRSF17, TNFSF11, TNIK, TNIP3, TNNC2, TOB1, TOB2, TOMM7, TOP1, TOP3A, TOPBP1, TOPORS, TOR3A, TOX, TP53I3, TPBG, TPM4, TPX2, TRABD2B, TRAF3IP2, TRAF5, TRAIP, TRAP1, TRAPPC9, TRIB3, TRIM11, TRIM13, TRIM15, TRIM24, TRIM25, TRIM35, TRIM36, TRIM4, TRIM44, TRIP13, TRMT10A, TRNAU1AP, TRPC4, TRPC6, TRPC7, TRPM5, TRRAP, TRUB1, TSC1, TSC22D1, TSEN15, TSHR, TSPAN14, TSPAN2, TSPAN5, TSPYL2, TSR1, TSTD1, TTC14, TTC23L, TTC28, TTC5, TTC7B, TTN, TUT4, TUT7, TWIST2, TXN, TXNDC5, TXNIP, UBALD1, UBB, UBC, UBE2E2, UBE2E3, UBE2K, UBE2Q2, UBE2V1, UBL5, UBQLN1, UBR4, UCHL5, UEVLD, UGCG, ULK4, UMAD1, UMODL1, UNC5A, UNC80, UNC93B1, UPK1B, USH2A, USP28, USP34, USP4, USP46, USP6NL, USP9X, USPL1, UST, UTP20, UTP25, VAC14, VANGL1, VAPB, VASH1, VAV2, VEGFA, VEGFC, VGLL4, VMA21, VOPP1, VPS18, VPS26C, VPS37A, VSIG4, WASF2, WASF3, WASL, WDFY2, WDR5, WDR83OS, WDTC1, WEE1, WEE2, WFDC3, WIPF1, WIPF3, WIPI1, WNT11, WNT5A, WNT9B, WT1, WWOX, XKR6, XPR1, XYLT1, YAP1, YIPF5, YJU2B, ZBP1, ZBTB10, ZBTB16, ZBTB20, ZBTB32, ZBTB33, ZBTB37, ZBTB44, ZC3H10, ZC3H12D, ZC3H7B, ZC3HAV1L, ZCCHC13, ZCCHC24, ZCCHC7, ZDHHC14, ZDHHC3, ZEB1, ZFHX3, ZFP14, ZFP36L1, ZFP36L2, ZFP62, ZFP90, ZFR, ZFYVE27, ZFYVE28, ZGRF1, ZHX2, ZKSCAN2, ZMIZ1, ZMYND11, ZMYND8, ZNF112, ZNF12, ZNF135, ZNF143, ZNF169, ZNF180, ZNF251, ZNF280D, ZNF283, ZNF3, ZNF300, ZNF438, ZNF451, ZNF503, ZNF514, ZNF529, ZNF536, ZNF572, ZNF608, ZNF623, ZNF658, ZNF667, ZNF689, ZNF7, ZNF703, ZNF706, ZNF768, ZNF777, ZNF792, ZNF8, ZNFX1, ZP2, ZRANB2, ZSCAN16, ZSWIM4, ZSWIM6, ZSWIM7, ZYX
Column: Table_2.XLSX-28d_Vs_14d-partnerRNA_gene
Caption: according to their number of days (Figure 3B). Day 1 and days 14 and **2**  Click here for additional data file

Paper: PMC9627291 (part 2 of 2)
